Paper: PMC10637773
Gene lists read by software from the paper's tables and supplementary files (Rummagene). Names were converted to human gene symbols, whatever the organism studied; row order is not kept.

Column: elife-92465-fig1-data1.xlsx-PC_scores-Population; elife-92465-fig2-data1.xlsx-PC_scores-Population; elife-92465-fig6-data1.xlsx-PCA_scores-Population; elife-92465-fig7-data1.xlsx-Fecundity-Population; elife-92465-fig7-data1.xlsx-Ovariole_number-Population; and 1 more
Caption: and standard (std) larval diet. Each point represents a replicate population × diet combination (**Figure 1—source data 1**)  Principal component analysis of adult gene expression: the first six principal component scores of all populations on each diet
Genes (7): C2, C3, C4A, C5, C6, PSMD1, RPS5
